Paper: PMC12594988
Gene lists read by software from the paper's tables and supplementary files (Rummagene). Names were converted to human gene symbols, whatever the organism studied; row order is not kept.

Column: 42003_2025_8909_MOESM4_ESM.xlsx-Codebook_MEX_TFs_and_Datasets-TF
Genes (387): GATAD2A, ZNF208, KCNIP3, ZNF706, EEA1, NKRF, MBD4, ZNF853, ZNF22, ZNF384, CENPS, YY1, ZBED11, ZNF70, MBD6, NFX1, PAX7, MKX, ZNF729, GTF2IRD2B, ZBED4, ZNF813, POGK, TCF20, THAP5, PHF21A, ZNF732, ZNF20, ZNF623, GATAD2B, ZNF709, CHCHD3, LEUTX, SNAPC5, PRDM8, ZNF582, CC2D1A, ZNF728, BHLHA9, HMGA1, ZNF362, PHF19, ZNF382, GCM1, ZNF264, RBCK1, MGA, BRF2, GABPA, ZNF428, TMF1, MYSM1, ZBTB40, ZNF230, ZNF503, ZNF772, ZNF683, ZFP28, CXXC4, SOX15, ZNF827, ZFAT, ZNF35, NR1H4, FBXL19, ZNF275, JRK, ZNF836, CGGBP1, TIGD5, ZXDA, ZNF30, ZNF516, SP100, CENPT, ZNF703, DZIP1, ZNF66, CENPA, ZNF518B, THAP2, ZNF654, ZNF347, RFX5, ZNF189, TET3, MBD3, POU5F2, LEF1, RXRA, ZNF385B, ZFP91, ZBTB41, SCAND3, ZNF335, ZNF639, KDM2A, PHF20, CSRNP2, TSC22D1, AEBP1, ZNF43, CSRNP3, PIN1, ZNF763, NANOGNB, ANKZF1, ZNF579, GLYR1, DR1, ZNF804A, ZNF831, KDM5B, MYRFL, ZNF121, ZNF83, SMYD3, ZNF800, ZNF280A, ZNF226, DACH2, GLI4, CREB3L3, DMTF1, AHCTF1, ZNF395, SAFB2, PRMT3, DMRTB1, NACC2, ZC3H8, ZNF773, DOT1L, NFKB1, TET2, ZNF536, AHDC1, ZNF260, PEG3, ZSCAN2, MBD1, ZHX2, POU5F1, ZXDB, TSHZ2, ZNF878, DACH1, ZIM3, SNAI1, ZNF592, KAT7, ZBTB8A, TERF1, ARHGAP35, PRDM13, ZNF569, CASZ1, ZNF233, ZNF318, TTF1, ZNF454, ZXDC, ZNF678, THAP4, ZNF780B, ZNF469, ZNF630, L3MBTL4, SOHLH1, TPRX1, ZNF14, MAX, BATF2, SGSM2, DNTTIP1, AKAP8L, ZNF91, ZNF107, ZFP3, ZNF134, RBSN, HSFX1, ZNF471, FLYWCH1, USF3, MYPOP, NFXL1, JAZF1, ZNF358, ZNF844, PREB, ZBTB8B, THYN1, ZNF845, ZNF575, FAM170A, GPBP1, ADNP, MTERF2, TIGD3, ZBTB47, ZNF215, PURG, FOSL2, HMG20A, TIGD4, ZNF365, ZNF493, ZBTB46, MTERF4, PLSCR1, SETDB2, ZNF850, ATMIN, CSRNP1, ZFPM2, ZSCAN25, ZNF708, ZNF8, HMGN3, ZNF609, ZKSCAN4, CPXCR1, JUNB, TBPL1, GLMP, ZBTB24, GPBP1L1, ZNF317, ZNF160, ZNF367, ZFTA, ZNF646, ZNF470, ZBTB35, AKNA, ZSCAN4, ZNF234, NCOA2, NME2, SON, GRHL3, ZNF532, SRY, ZNF446, CAMTA2, ZNF598, ZNF689, RORB, ZNF668, ZNF436, ZNF687, ZNF770, KIN, ZNF578, ZNF280B, ZNF251, PURB, ZNF207, ZNF507, ZNF688, PA2G4, ZNF608, ZNF750, ZNF250, THAP8, ADNP2, ZNF16, FLI1, ZNF721, THAP7, SP110, ZNF587B, ZSCAN12, SOX5, AKAP8, CBX2, ZNF672, ZNF665, ZFPM1, ZNF676, ZNF606, ZBED2, SALL3, ZNF407, ZNF292, ZNF346, SNAPC2, CHAMP1, ZNF510, ZNF717, ZNF724, ZNF92, TFE3, SAFB, VDR, MSANTD4, ZNF18, SETBP1, TIGD7, HSFX2, SP140L, MSANTD1, ZNF322, CCDC17, THAP9, ZNF596, CENPX, ZNF648, ZNF229, ZNF48, SCML4, NCOA3, SKI, ZNF142, DRAP1, THAP11, FIZ1, ZUP1, ZGLP1, ZSCAN18, ZNF551, RARA, SP140, PRDM10, ZNF699, MYF6, SOX2, ARID2, RLF, ZNF618, ZBED3, PRR12, ZNF700, ZNF814, ZNF385C, GTF2IRD2, LHX6, ZNF385A, ZMAT1, ZNF140, ZNF568, ZNF726, ZNF57, ZNF490, ZNF526, ZNF888, NR4A2, SCMH1, ZHX3, MBNL2, MTERF3, NCOA1, ZGPAT, ZNF865, RFX8, THAP6, ELF3, CTCF, RAG1, JUN, PRDM5, PRDM2, BAZ2B, ZNF326, ZBED5, TRAFD1, SLC2A4RG, ZNF841, CAMTA1, MYT1, ZNF644, ZNF146, ZNF280D, ZNF497, PCGF6, ZNF500, ZMAT4, ZNF775, THAP10, PCGF2, ZBTB5, TERB1, ZNF696, ZNF474, SKIL, ZNF746

Column: 42003_2025_8909_MOESM5_ESM.xlsx-Archipelago_Evaluation-TF_name
Genes (136): MYF6, ZBTB41, DNTTIP1, PRDM5, ZFP3, ZNF471, JRK, ZNF845, ZSCAN2, MGA, ZNF347, FIZ1, ZNF335, TERF1, ZIM3, ZNF800, SP100, ZNF322, NACC2, GABPA, TPRX1, ZNF672, BATF2, ZNF510, NFKB1, ZNF699, ELF3, ZNF500, KDM2A, ZNF836, ZNF260, ZNF384, LEUTX, ZNF226, ZNF436, RFX5, FLI1, ZNF696, ZNF814, ZSCAN25, ZNF728, ZBTB40, ZFAT, ZFTA, ZNF850, ZNF43, CAMTA1, VDR, ZNF35, ZNF678, ZNF770, SP140L, ZNF70, NR1H4, FBXL19, DMTF1, ZNF726, ZBTB35, ZNF773, ZNF676, ZNF772, ZNF665, ZNF780B, ZNF367, ZNF518B, ZBTB8B, ZNF606, CTCF, TET3, ZNF700, ZNF292, ZNF251, ZNF646, ZNF724, ZNF746, CGGBP1, ZBTB47, MYPOP, LEF1, ZNF142, RLF, ZNF407, ZNF623, MSANTD1, ZNF18, SCAND3, ZNF107, ZNF20, ZNF362, SOX15, TIGD3, ZNF233, ZNF215, ZNF395, ZNF721, ZNF596, ZNF689, RORB, USF3, ZNF57, SRY, YY1, SOX2, ZNF470, ZNF683, ZNF732, PRDM13, ZNF775, ZNF831, ZNF48, ZNF134, ZNF264, ZNF841, PAX7, ZNF250, SP140, ZNF865, ZNF493, ZNF234, MKX, GLI4, SALL3, ZBED2, CREB3L3, ZNF648, ZNF66, ZNF551, GCM1, FOSL2, MAX, ZBTB8A, ZBED11, ZNF575, SLC2A4RG, PRDM10, CXXC4
